Paper: PMC8195743
Source: Rummagene, which extracts columns of genes from supplementary tables. Genes are given as human symbols even where the study used another organism, and not in the table's order.

Column: 41388_2021_1829_MOESM3_ESM.docx-0-Antibody
Caption: mM NaCl, and 0.05% Tween 20. Immunoblotting was carried out using primary antibodies (Table **S2**)  Table S2
Genes (6): CD63, CD9, HK2, PDK1, RAB27B, SLC29A2
